Paper: PMC7002356
Gene lists read by software from the paper's tables and supplementary files (Rummagene). Names were converted to human gene symbols, whatever the organism studied; row order is not kept.

Column: mBio.03343-19-st001.xlsx-Supplementary_Table_1-gene_name
Genes (65): INSL6, CAPN11, SERPINE2, IKBKE, POLR3H, MRPL33, SP6, TPM1, MAP3K21, METTL4, KCNE3, KRT23, SUSD5, RUFY1, PRORP, DNAJB12, NELFE, TRMT13, FGFR1OP2, TFAP2B, PDCD1LG2, GUCA1B, HSD17B8, EXOSC10, BAG6, UNC79, TLE4, PCNX2, SLC25A42, PIP4K2A, NLRP9, OR2T8, KRT16, DDAH2, OTUD3, NFAT5, RAPGEF2, CNTLN, EHD4, CBFB, TDRP, KIF2A, POC5, SLC44A4, DTWD2, PGAP4, ADGRL1, LAMP3, NUTM2D, ST8SIA2, FAM177A1, FPR1, SPOP, C9orf78, MYRFL, DNASE1, MMD, ARRDC4, SMG8, USP20, PROCR, IMMP2L, IKBIP, SYT5, TNFSF10
